Paper: PMC12790674
Source: Rummagene, which extracts columns of genes from supplementary tables. Genes are given as human symbols even where the study used another organism, and not in the table's order.

Column: JCP-241-0-s005.pdf-0-PPP1R12A
Genes (12): ACTG1, ACTN4, AKAP8, COL1A2, EIF3B, HNRNPK, HSPA8, LMNA, PPP1R12A, SF3A1, TJP2, VIM

Column: JCP-241-0-s005.pdf-2-MYLK_MYO18A_SRC_YES1
Genes (21): ATP5F1A, ATP6V1B2, COL1A2, DLD, HNRNPK, HSP90B1, IQGAP1, MYLK, MYO18A, PDIA3, PKM, PPP1R12A, PRPF31, PRPH, SMARCD3, SRC, TBL1XR1, TOP2A, TXNRD1, VIM, YES1
